Paper: PMC8236889
Source: Rummagene, which extracts columns of genes from supplementary tables. Genes are given as human symbols even where the study used another organism, and not in the table's order.

Column: Table_1.XLSX-MIR600HG_cor-gene2
Caption: Click here for additional data file
Genes (2136): A1BG AADAC AAMP AARSD1 ABCA13 ABCA5 ABCC3 ABHD17C ABHD2 ABHD4 ABHD5 ABLIM3 ACACB ACAP1 ACBD3 ACOT9 ACSL3 ACSL5 ACSL6 ACTBL2 ACTL6A ACTN1 ACTN4 ACTR3 ACTRT3 ACVR1 ACYP2 ADAM10 ADAM15 ADAM9 ADAMTS12 ADAMTSL5 ADGRE5 ADGRF1 ADGRF3 ADGRF4 ADGRG2 ADGRG5 ADGRG6 ADI1 ADIPOR1 ADM5 ADORA2A ADORA2B ADSS2 AFAP1 AFF3 AGAP4 AGAP6 AGBL3 AGER AGFG1 AGPS AGR2 AGR3 AHNAK2 AHR AIMP2 AJUBA AK4 AK9 AKAP17A AKR1B10 AKR1C3 ALDH18A1 ALDH3A1 ALDH3B1 ALDH7A1 ALDOA ALG3 ALG8 ALOX12 ANAPC2 ANGEL1 ANGPTL6 ANK2 ANKHD1-EIF4EBP3 ANKK1 ANKLE1 ANKRD22 ANKRD23 ANKRD44 ANLN ANO1 ANO10 ANO6 ANTXR1 ANTXR2 ANXA1 ANXA10 ANXA11 ANXA2 ANXA3 ANXA5 AP1S3 AP3B2 AP3S1 APBB1 APBB3 APH1A APLP2 APOBEC1 APOL1 APP AQP5 ARCN1 AREG ARF1 ARF4 ARF6 ARG1 ARGLU1 ARHGAP11A ARHGAP18 ARHGAP19 ARHGAP21 ARHGAP32 ARHGAP33 ARHGAP42 ARHGEF19 ARHGEF5 ARIH2 ARL13A ARL14 ARL6IP1 ARMC10 ARMC12 ARMC2 ARMCX4 ARMH1 ARPC2 ARPC5 ARSG ARVCF ASAP2 ASB1 ASB14 ASB16 ASIC3 ASPDH ASPH ASPM ATG16L2 ATIC ATL3 ATM ATOSA ATP10B ATP1A3 ATP1B1 ATP1B2 ATP1B3 ATP2A3 ATP2C1 ATP6V0E2 ATP6V1G2 ATP8A1 ATXN7L2 AURKA AVEN AVPI1 AZIN1 B3GAT1 B3GNT2 B3GNT3 B3GNT5 B3GNT7 B4GALT1 B4GALT2 B4GALT5 BACE2 BACH1 BAG3 BAG4 BAIAP2L1 BAK1 BBIP1 BCAS1 BCAT1 BCL10 BCL11A BCL2L1 BCL2L14 BCL2L15 BEND4 BEND5 BEX2 BEX4 BFAR BIRC5 BLK BLVRB BLZF1 BMAL2 BMP4 BMPR1B BMS1 BRCC3 BRF1 BRI3 BRICD5 BRINP2 BROX BSN BTBD10 BTBD17 BTLA BTNL9 BUB1 BUB1B BZW1 BZW2 C10orf143 C11orf24 C11orf86 C12orf42 C12orf76 C14orf119 C14orf180 C16orf96 C17orf100 C18orf32 C19orf18 C19orf33 C1orf116 C1orf198 C20orf204 C21orf58 C22orf39 C2orf66 C2orf92 C3orf52 C3orf62 C4orf50 C5orf46 C6orf132 C6orf163 CA12 CAB39 CACNA1A CACNA1I CACNA2D2 CACNB2 CALM2 CALR CALU CAMK2N1 CAMTA2 CAND2 CAP1 CAPG CAPN1 CAPN2 CAPN3 CAPN5 CAPN8 CAPRIN1 CAPZA2 CARD6 CARD8 CARF CARMIL2 CARMIL3 CASK CASKIN2 CASP4 CASP6 CASP7 CAST CATSPER1 CATSPER2 CATSPERE CAV2 CBFA2T2 CBFA2T3 CBLC CBX3 CBX6 CBX7 CBY3 CC2D2B CCDC106 CCDC116 CCDC154 CCDC180 CCDC188 CCDC39 CCDC43 CCDC57 CCDC62 CCDC66 CCER2 CCL20 CCM2L CCNB2 CCND1 CCPG1 CCRL2 CCT5 CD109 CD151 CD160 CD19 CD22 CD276 CD2AP CD300LG CD59 CD79B CD9 CDC25C CDC42 CDC42EP1 CDC42EP2 CDC50B CDC6 CDC73 CDCA2 CDCA5 CDCP1 CDH3 CDK1 CDK3 CDK5R1 CDK6 CDK7 CDR2 CDR2L CDRT4 CDS1 CEACAM5 CEACAM6 CEMIP CENATAC CENPA CENPE CENPF CENPI CENPN CEP250 CEP43 CEP55 CERKL CERS2 CERS4 CES4A CETP CFAP410 CFAP44 CFAP70 CFL1 CGN CGREF1 CHEK1 CHMP2B CHMP3 CHMP4C CHP1 CHRM5 CHRNA10 CHST8 CIRBP CKAP2L CKAP4 CKLF CKLF-CMTM1 CKS1B CKS2 CLCN6 CLDN1 CLDN18 CLDN23 CLDN4 CLDN7 CLEC17A CLEC3B CLEC5A CLIC1 CLK1 CLK4 CLSTN3 CMBL CMTR1 CNIH1 CNIH4 CNNM4 CNOT12 CNR1 CNR2 CNTRL COL10A1 COL11A1 COL12A1 COL17A1 COL19A1 COL1A1 COL1A2 COL3A1 COL5A1 COL5A2 COL8A1 COLGALT1 COLQ COMMD2 COPB1 COPB2 COPG1 COPS2 COQ10A COQ10B CORO1C CORO2A CORT COXFA4 COXFA4L3 CPA5 CPLX1 CPT1B CRAMP1 CRB2 CREB3L1 CRHBP CRIP3 CRIPT CRTC1 CRYBG2 CRYGS CSAD CST1 CST4 CSTB CSTF2 CTBP2 CTC1 CTDSPL CTHRC1 CTNNA1 CTNNB1 CTNND1 CTSB CTSC CTSE CTTN CTTNBP2NL CTXN2 CUBN CUL9 CUX2 CXCL16 CXCL5 CXCL8 CXCR5 CXXC1 CYB561D1 CYB5B CYB5R2 CYFIP1 CYFIP2 CYP2C18 CYP2S1 DAD1 DAG1 DARS2 DBF4B DCBLD1 DCTN5 DCTPP1 DCUN1D1 DDX10 DDX17 DDX18 DDX39B DDX5 DDX51 DDX60 DEF8 DEFB1 DENND1C DENND4B DEPDC5 DESI2 DGCR8 DGKE DGKZ DHRS3 DHX32 DIAPH1 DIAPH2 DIAPH3 DIO2 DIPK1B DKK1 DKK4 DLEU7 DLGAP3 DLGAP5 DMAC2L DMAP1 DMTF1 DNAH1 DNAI2 DNAJB1 DNAJB11 DNAJC13 DNAJC22 DNAJC27 DNAJC28 DNASE1L3 DNHD1 DNMBP DNMT3A DNPEP DOCK3 DOCK5 DOK4 DPAGT1 DPH1 DPH7 DPP3 DPPA4 DPY19L1 DPY19L2 DPY30 DRAM1 DRC2 DRC3 DRICH1 DSC2 DSG2 DTL DTX3L DUSP10 DUSP28 DXO DYNC1I2 DYNLT2 E2F7 E2F8 EARS2 ECHDC2 ECM1 ECT2 EDRF1 EFCAB8 EFHC1 EFNA4 EFNB1 EFNB2 EFR3B EGFL7 EGFL8 EGFR EHD2 EHD4 EI24 EID2B EIF2A EIF2S1 EIF2S2 EIF2S3 EIF3J EIF4E2 EIF4EBP1 EIF4G1 EIF5A2 EIF5B ELF3 ELMO1 ELMOD3 ELOVL1 ELOVL6 ELP1 EML6 EMP2 ENC1 ENO1 EPB41L1 EPCAM EPHA2 EPHB4 EPHX4 EPM2A EPM2AIP1 EPN3 EPS8 EPS8L1 EPX ERBB2 ERBB3 ERCC6L EREG ERGIC1 ERGIC2 ERI1 ERI2 ERICH6B ERLIN1 ERLIN2 ERMARD ERN2 ERO1A ERVK3-1 ERVMER34-1 ESCO2 ESR2 ESRP1 ESRP2 ETFA ETV4 EVL EVPL EXO1 EXOG EXPH5 EXT1 EXT2 EZH1 EZR F11R F2RL1 F3 FA2H FADD FADS3 FAM111B FAM114A1 FAM117A FAM120A FAM120C FAM163A FAM177A1 FAM184A FAM184B FAM186A FAM193B FAM209A FAM216A FAM228B FAM229A FAM25A FAM3C FAM53B FAP FARSB FASTKD2 FAT1 FBF1 FBLIM1 FBRSL1 FBXL16 FBXO10 FBXO28 FBXO41 FBXO9 FBXW7 FCER2 FCRL1 FCRL2 FEM1A FERMT1 FGD6 FGF17 FGFBP1 FGFBP3 FGFR2 FGFRL1 FHIP1A FHL2 FKBP10 FKBP7 FKBP9 FLNB FLRT3 FLYWCH1 FMC1 FMN1 FMOD FN1 FNDC3B FOSL1 FOSL2 FOXF2 FOXK1 FOXL1 FOXQ1 FRMD5 FRMD6 FRMPD1 FRRS1 FTCD FTSJ1 FUT2 FUT3 FUT4 FUT8 FXYD3 FZD2 FZD5 GABBR1 GABRG3 GALE GALK2 GALM GALNT10 GALNT16 GALNT3 GALNT5 GALNT6 GALNT7 GARIN1A GARNL3 GART GBP2 GCNA GCNT3 GDE1 GDF7 GDF9 GGA2 GGCX GGT6 GIGYF1 GIMAP1 GIMAP5 GINS1 GJB2 GJB3 GJB4 GKAP1 GLCCI1 GLIPR1L1 GLMP GLRX2 GLRX3 GLUD1 GMPS GNA15 GNAI3 GNB3 GNG12 GNG2 GNG7 GNPNAT1 GOLGA8A GOLGA8B GOLGA8N GOLPH3L GORASP2 GP1BA GPC4 GPD2 GPLD1 GPR142 GPR39 GPR75 GPRASP1 GPRC5A GPS2 GPX8 GRAP GRAP2 GREM1 GRHL2 GRIN2C GRTP1 GSKIP GSPT1 GSTM2 GSTO1 GSTP1 GTF2E2 GTF2H4 GTF2IRD1 GTF2IRD2 GULP1 GVQW3 GZMM H1-0 H2BC5 HAP1 HDGF HDHD2 HDLBP HEATR9 HECTD4 HEPH HEXD HFE HFM1 HHIP HHLA2 HIC2 HIRA HJURP HK1 HK2 HKDC1 HMBOX1 HMGA1 HMGA2 HMMR HNF4G HNMT HNRNPA1L2 HNRNPAB HNRNPF HNRNPH1 HRH1 HS3ST1 HSD17B11 HSD17B2 HSD17B3 HSD3B7 HSF5 HSPD1 HSPE1 HTATIP2 HTRA3 HYPK IARS2 IBSP ICA1L IDE IDH1 IER3 IFFO1 IFI27 IFNGR2 IFT54 IGF2BP2 IGFL2 IGFL3 IGSF3 IGSF9 IKZF4 IL11RA IL15RA IL18 IL1R2 IL1RAP IL1RN IL22RA1 IL31RA IL32 IL4 INAVA INCA1 ING5 INHBA INPP4B INPP5B INPP5E INSIG2 INTS6L IPO7 IQANK1 IQCN IQGAP1 IQGAP3 IQSEC1 IRAK2 IRAK4 IRF6 IRS1 ITGA2 ITGA3 ITGA6 ITGAV ITGB1 ITGB4 ITGB5 ITGB6 ITPKA ITPR3 ITPRID2 ITPRIPL2 IZUMO4 JAG1 JMJD7-PLA2G4B JOSD1 JPT1 JUP KANK3 KARS1 KATNAL2 KCMF1 KCNB1 KCNC3 KCNH3 KCNIP2 KCNK1 KCNK12 KCNK6 KCNN4 KCNT1 KCTD14 KCTD19 KCTD5 KCTD9 KDELR2 KDELR3 KDM2B KDM4B KDM5B KDM8 KDSR KEL KHDRBS2 KIAA1217 KIF11 KIF13B KIF14 KIF18A KIF20A KIF23 KIF26B KIF4A KITLG KIZ KLF3 KLF5 KLHDC1 KLHL14 KLHL22 KLHL36 KLRK1 KNL1 KNOP1 KPNA4 KPNA5 KPNA7 KRABD4 KRAS KRT15 KRT16 KRT18 KRT19 KRT7 KRT72 KRT8 KRT80 KRTCAP3 KYNU L3MBTL1 LACTB LACTB2 LAD1 LAMA3 LAMB3 LAMC1 LAMC2 LAPTM4A LASP1 LAT LCN10 LCN2 LCN6 LDAF1 LDHA LDLR LEAP2 LEMD1 LENG8 LFNG LGALS1 LGALS3 LGALS3BP LHFPL2 LIMS1 LINGO3 LIPE LIPH LMBR1L LMNA LMO7 LONRF3 LOX LOXL2 LPCAT2 LRCOL1 LRFN1 LRG1 LRP10 LRP2BP LRRC1 LRRC37A3 LRRC37B LRRC39 LRRC4B LRRC59 LRRC7 LRRC8A LRRC8E LSM12 LSR LTAP1 LTB4R LTB4R2 LTBP1 LUC7L LUC7L3 LUM LY6E LY6G5B LY6G5C LYRM9 MACC1 MADCAM1 MAFF MAGEE1 MAGT1 MAL2 MALL MANBA MAP3K13 MAP3K14 MAP4 MAP4K4 MAPK10 MAPK11 MAPK12 MAPK6 MAPK8IP3 MARVELD1 MASP2 MAST3 MATCAP1 MAU2 MBD1 MCF2L2 MCM10 MCMBP MCU MDFI MDM4 MEAK7 MECOM MECP2 MED12L MEF2B MELK MELTF MET METAP1 METTL16 METTL3 METTL5 METTL9 MFAP2 MGAT4B MGLL MGST1 MGST3 MICAL1 MICAL2 MICU1 MIGA2 MIPOL1 MISP MITF MKI67 MKRN2OS MLLT6 MMADHC MMD2 MMEL1 MMP12 MMP13 MMP14 MMP2 MMP28 MMP3 MMP7 MOAP1 MOCOS MORC4 MOSPD1 MPZ MPZL1 MPZL2 MRNIP MROH8 MRPL13 MRPL14 MRPL15 MRPL19 MRPL3 MRPL38 MRPL53 MRPS10 MRPS22 MRPS35 MS4A1 MSANTD1 MSLN MSS51 MST1R MSX2 MTCH2 MTDH MTERF2 MTERF4 MTG1 MTHFD1 MTHFD1L MTMR2 MTMR3 MTMR7 MTURN MUC1 MUC5AC MVP MXD4 MXRA5 MYEF2 MYEOV MYH14 MYH3 MYL12A MYL12B MYO18A MYO1C MYO1D MYO1E MYO5B MYOF MYT1 MZF1 N4BP2L2 NAA40 NAA50 NAGA NAP1L2 NAPB NAPSA NBPF11 NBPF12 NBPF20 NCAPH NCBP3 NCEH1 NCK1 NCKAP1 NCOA5 NDC1 NDE1 NDFIP2 NDNF NDST2 NDUFB3 NDUFB4 NECTIN4 NEIL1 NEK2 NEK6 NET1 NEURL4 NFASC NFE2L2 NFE2L3 NFKBID NGEF NHSL3 NIBAN2 NIBAN3 NICN1 NIFK NIP7 NIPAL1 NIPSNAP3B NISCH NKIRAS2 NKTR NLN NLRC3 NLRP1 NLRP4 NMD3 NME7 NMI NMU NOB1 NOL9 NOP10 NOVA1 NOX4 NOXRED1 NPAS2 NPPA NQO1 NRAS NRBF2 NRF1 NRG2 NRIP2 NRL NRP2 NSUN6 NT5M NTM NTMT2 NTN5 NUAK2 NUCLEOLIN NUP210 NUSAP1 NXF1 NXT2 OAS1 OAS3 OASL OCIAD2 OCLN OCM OGFOD1 OGFOD2 OLA1 OLR1 OR13A1 ORAI2 ORMDL1 ORMDL2 OSBPL3 OSGIN1 OSMR OSTC OTUD3 OTUD7A OTUD7B OTX1 OVOL1 P2RX2 P2RX5 P2RX6 P2RY2 P2RY8 P4HA1 PACSIN1 PAFAH1B2 PAK1 PALB2 PAN2 PANX1 PAQR4 PAQR5 PARD3 PARD6B PARN PARP15 PARP4 PARPBP PARVA PASK PATL1 PATL2 PAX5 PAXBP1 PBK PCDH1 PCDH7 PCED1A PCF11 PCLAF PCNT PDCD10 PDCD6IP PDE6C PDGFC PDIA3 PDIA4 PDIA6 PDLIM5 PDP1 PDPN PDXP PDZD11 PDZD4 PDZK1IP1 PEDS1 PERP PEX13 PGCKA1 PGK1 PGM1 PGM2 PGM2L1 PGS1 PHACTR1 PHETA2 PHF10 PHF7 PHLDA1 PHLDA2 PI3 PIAS2 PICALM PIGL PIK3CB PILRB PIMREG PIPOX PISD PITPNB PITX1 PKD1 PKM PKP2 PKP3 PKP4 PLA2G10 PLA2G4A PLA2G4D PLA2G4F PLA2G6 PLA2R1 PLAAT3 PLAU PLAUR PLBD1 PLCB3 PLCD3 PLEK2 PLEKHA5 PLEKHA7 PLEKHB2 PLEKHN1 PLGLB1 PLIN3 PLLP PLOD1 PLPP2 PLPP4 PLS1 PLS3 PLSCR1 PMEPA1 PML PNISR PNMA3 PNP PNPLA7 POF1B POFUT3 POGLUT3 POLG2 POLI POLN POLR1G POMP POMT1 PON2 POSTN POU2F2 POU2F3 POU6F1 PPARG PPFIBP1 PPIA PPIC PPM1K PPP1R14B PPP1R16B PPP1R3B PPP1R3E PPP1R3F PPP2CB PPP2R2A PPP2R3B PPP3CA PPP4R1 PPP6R2 PPWD1 PRC1 PRCD PRDM11 PRDM15 PRDX1 PRDX6 PRELID1 PRELID2 PRELID3B PRIM2 PRKCI PRKRA PRMT5 PROCA1 PROM1 PROM2 PROX2 PROZ PRPF39 PRPF40A PRPS2 PRPSAP2 PRR11 PRR15 PRRG1 PRRG4 PRRT1 PRRT3 PRSS12 PRSS16 PRSS22 PRSS23 PRSS8 PSD3 PSEN1 PSIP1 PSMA5 PSMA6 PSMB8 PSMD1 PSMD14 PSMD7 PSORS1C1 PTBP2 PTER PTGFRN PTK6 PTMA PTPN12 PTPN14 PTPRR PTTG1IP PVRIG PYCR1 PYGB PZP QRICH2 QSOX1 QSOX2 RAB10 RAB11FIP3 RAB11FIP5 RAB13 RAB1A RAB25 RAB27B RAB31 RAB38 RAB39B RAB5A RAB5IF RAB6A RAB7A RAB9A RAC1 RACGAP1 RAD51 RADX RALA RALB RAP2B RAPGEF6 RARS1 RASA4 RASAL1 RASEF RASGRP2 RASL10A RBBP8 RBM11 RBM33 RBM5 RBM6 RBM7 RBP5 RCC1 REC8 REELD1 REEP3 RELA RELL2 REM2 REPS2 REST RETSAT REXO2 RFLNA RFXAP RGL4 RGS9 RHBDF1 RHBDL2 RHOA RHOC RHOD RHOV RHOXF1 RHPN2 RIC3 RIPK2 RMDN3 RNASEH1 RNF128 RNF149 RNF166 RNF223 RNF39 RNF7 RNPC3 RNPEP RPAIN RPE RPN1 RPP25 RPRML RRAS RRM2 RSAD1 RSPO4 RSU1 RTN1 RTP4 RTP5 RUFY3 RUNX1 RUNX2 RYK RYR3 S100A10 S100A11 S100A14 S100A16 S100A2 S100A3 S100A6 S100P SACK1A SACK1B SACK1D SACK1H SAFB SAFB2 SAP25 SARM1 SAXO4 SCAI SCARF1 SCEL SCML2 SCML4 SCN4A SCNN1A SCNN1D SDC1 SDC4 SDCBP SDCBP2 SDHC SDHD SDR16C5 SDR39U1 SEC11A SEC14L5 SEC31A SEC31B SEC61A2 SECISBP2 SELENOS SEMA3C SEMA4D SEPTIN1 SEPTIN10 SEPTIN11 SERINC2 SERP1 SERPINA9 SERPINB1 SERPINB5 SERPINB7 SERPINB8 SERPINH1 SERTM2 SESN1 SETBP1 SETDB2 SF1 SF3B6 SFI1 SFN SFR1 SFTA2 SFXN3 SFXN5 SGMS2 SGSM2 SH2D3A SH2D3C SH2D4A SH3BGRL3 SH3BP4 SH3D19 SH3GLB1 SH3RF1 SH3RF2 SH3TC2 SHANK3 SHB SHC1 SHISA8 SHROOM3 SIK3 SIN3B SIRAL1 SKA3 SKOR1 SLAIN2 SLAMF9 SLC10A3 SLC12A1 SLC12A2 SLC12A8 SLC16A1 SLC16A11 SLC16A3 SLC1A5 SLC20A2 SLC23A2 SLC25A24 SLC25A27 SLC25A34 SLC25A42 SLC25A43 SLC25A45 SLC25A53 SLC26A11 SLC2A1 SLC2A10 SLC2A11 SLC30A1 SLC30A6 SLC35A2 SLC35B2 SLC35C1 SLC35D4 SLC35E2B SLC35F5 SLC38A5 SLC39A1 SLC39A11 SLC39A14 SLC41A2 SLC44A1 SLC44A4 SLC49A4 SLC4A8 SLC50A1 SLC52A3 SLC5A10 SLC66A3 SLC67A2 SLC6A13 SLC6A14 SLC6A16 SLC6A20 SLC7A11 SLC7A7 SLC9A1 SLC9B1 SLCO4A1 SLFN14 SLITRK2 SLK SMAGP SMAP2 SMCR8 SMIM15 SMNDC1 SMOX SMS SNAI3 SNAP23 SNAP91 SNAPC4 SNPH SNRNP70 SNTB1 SNTN SNX12 SNX15 SNX22 SNX33 SNX6 SNX7 SOCS2 SOCS7 SORCS1 SORD SOWAHC SOX4 SOX9 SP1 SPAG8 SPATA1 SPATA12 SPATA25 SPATS2L SPDEF SPECC1 SPG21 SPP1 SPPL2B SPRED1 SPRN SPTBN1 SPTBN4 SPTY2D1 SQOR SRC SRD5A3 SRPK1 SRPX2 SRSF5 SRSF6 SSB SSBP4 SSH2 SSH3 SSR3 SSTR2 ST14 ST6GALNAC1 ST8SIA2 STAG3 STAMBP STAP2 STAT4 STAT5B STAU1 STEAP1 STEAP3 STIMATE-MUSTN1 STK3 STK38L STK39 STKLD1 STN1 STPG3 STRADA STRN STS STT3A STX16 STX19 STX6 STYK1 SUCLG2 SUGCT SUGP2 SULF1 SULF2 SUMO1 SUMO3 SYNGAP1 SYNGR1 SYNRG SYPL1 SYT2 SYTL2 SYTL4 SYTL5 SZT2 TAC4 TACSTD2 TAF1C TAF6L TAFA2 TAGLN2 TANC1 TAPT1 TAS2R10 TAS2R14 TAS2R20 TAS2R4 TAX1BP1 TAX1BP3 TBC1D10C TBC1D13 TBC1D2 TBC1D23 TBCC TCAP TCEAL9 TCEANC TCF12 TCF7L2 TCN1 TDRD10 TEAD3 TEAD4 TECTA TEKTIP1 TENT4A TEPSIN TES TFAP2A TFCP2L1 TFF1 TFF2 TFG TFPI TGFA TGIF1 TGM2 THBS2 TIMM17A TIMM23 TJP1 TJP2 TJP3 TK1 TKT TLCD2 TLE2 TLR10 TLR3 TM2D2 TM4SF1 TM6SF2 TM9SF3 TMA16 TMBIM1 TMC5 TMC7 TMCC2 TMED2 TMED8 TMEM123 TMEM126A TMEM127 TMEM139 TMEM144 TMEM151B TMEM171 TMEM175 TMEM178B TMEM185B TMEM39A TMEM41A TMEM43 TMEM50A TMEM51 TMEM80 TMEM86B TMEM87A TMEM88 TMEM92 TMOD3 TMPRSS3 TMPRSS4 TMSB10 TMT1B TMTC2 TNFRSF10A TNFRSF10B TNFRSF12A TNFRSF13C TNFRSF1A TNFRSF21 TNFSF10 TNIK TNNT1 TNR TNRC6C TNS2 TNS4 TOGARAM2 TOM1L2 TOP2A TOR1AIP2 TOR4A TOX TP53INP1 TP53TG5 TPBG TPH1 TPM3 TPM4 TPX2 TRAF1 TRAF3 TRAM1 TRAPPC14 TREM1 TRIM15 TRIM16 TRIM21 TRIM29 TRIM31 TRIM5 TRIM52 TRIM66 TRIM67 TRIM73 TRIP10 TRMO TRMT10B TRMU TRPV1 TRPV4 TSC1 TSG101 TSKU TSPAN1 TSPAN14 TSPAN15 TSPAN32 TSPAN33 TSPAN6 TSPAN7 TSPAN8 TSPEAR TSPO TSPOAP1 TSPYL2 TSSK3 TTC16 TTC21A TTC23L TTC24 TTC32 TTC34 TTK TTLL12 TTLL3 TTLL5 TUBA1C TUBA8 TUBB TUBB1 TUBE1 TUBGCP6 TUFT1 TUT4 TVP23A TXK TXN TXNRD3 TYK2 TYRO3 TYRP1 TZMP1 U2AF1L4 UACA UAP1 UBAP1L UBE2C UBE2E3 UBE2G2 UBE2L6 UBE2O UBQLN4 UBTD2 UCP2 UCP3 UEVLD UGDH UGGT2 UGP2 UGT1A10 UGT1A6 UHRF1 ULK3 UNC119 UNC13A UNK UNKL UPB1 UPF3A USB1 USHBP1 USP20 USP39 USP49 USP6 USPL1 UTP25 VAMP1 VAMP2 VAMP3 VAMP8 VANGL1 VASP VCL VDAC1 VDAC2 VDR VEGFD VEZT VILL VMAC VPREB3 VPS26A VPS35 VPS37C VSIG2 WASL WBP1 WDFY1 WDFY2 WDR17 WDR27 WDR37 WDR6 WDR88 WDR97 WHRN WNK3 WNT1 WNT10B WNT2 WNT5A WSCD1 XDH XKR4 XPNPEP1 XRCC5 XYLB YAP1 YBX3 YES1 YIPF5 YME1L1 YWHAB YWHAG YWHAH YWHAZ ZAP70 ZBTB25 ZBTB26 ZBTB32 ZBTB37 ZBTB40 ZBTB48 ZBTB49 ZC3H15 ZC3H6 ZCCHC18 ZCCHC3 ZCWPW1 ZDHHC17 ZDHHC20 ZDHHC3 ZDHHC5 ZDHHC7 ZDHHC9 ZFAND4 ZFP14 ZFP2 ZFP3 ZFP91 ZG16B ZGLP1 ZMAT1 ZMPSTE24 ZNF10 ZNF101 ZNF157 ZNF17 ZNF18 ZNF181 ZNF182 ZNF185 ZNF224 ZNF23 ZNF248 ZNF266 ZNF302 ZNF316 ZNF318 ZNF333 ZNF335 ZNF337 ZNF346 ZNF382 ZNF397 ZNF431 ZNF438 ZNF439 ZNF44 ZNF441 ZNF467 ZNF483 ZNF488 ZNF491 ZNF493 ZNF497 ZNF506 ZNF512 ZNF529 ZNF540 ZNF546 ZNF547 ZNF554 ZNF559 ZNF580 ZNF582 ZNF589 ZNF594 ZNF596 ZNF599 ZNF607 ZNF667 ZNF671 ZNF682 ZNF708 ZNF709 ZNF732 ZNF740 ZNF75A ZNF75D ZNF76 ZNF763 ZNF775 ZNF778 ZNF780B ZNF789 ZNF791 ZNF793 ZNF8 ZNF80 ZNF814 ZNF821 ZNF831 ZNF839 ZNF84 ZNF862 ZNF891 ZPR1 ZSCAN18 ZSCAN30 ZW10 ZWILCH ZWINT ZZEF1
